Paper: PMC9531167
Source: Rummagene, which extracts columns of genes from supplementary tables. Genes are given as human symbols even where the study used another organism, and not in the table's order.

Column: Table1.docx-0-Gene_markers
Caption: Click here for additional data file
Genes (55): PDCD1LG2 IFNG MS4A4A LAG3 ITGAM FOXP3 TGFB1 IRF5 STAT3 GATA3 VSIG4 CTLA4 STAT5B KIR3DL2 CD8B IL10 NRP1 CSF1R HLA-DRA TNF KIR2DL4 CD3E STAT6 CD8A CD68 TBX21 ITGAX CD1C HAVCR2 HLA-DPA1 STAT1 CD86 KIR3DL3 HLA-DPB1 CD163 NOS2 CCL2 CD3D CD2 KIR2DS4 PDCD1 CD79A KIR2DL3 IL17A GZMB HLA-DQB1 CCR7 CD19 STAT5A PTGS2 KIR3DL1 CCR8 KIR2DL1 CEACAM8 STAT4
